Paper: PMC5705756
Source: Rummagene, which extracts columns of genes from supplementary tables. Genes are given as human symbols even where the study used another organism, and not in the table's order.

Column: 13402_2017_Article_340.nxml--Gene_name
Caption: we previously published [20] on genes with a significant (≥ 2-fold) upregulation. The resulting 9**1**  Significantly upregulated ABC transporter genes in ΔNp73 high-expressing versus ΔNp73 non-expressing breast cancer samplesABCB5ABCA10ABCA9ABCB1ABCA8ABCA6ABCD2ABCG2ABCA5
Genes (9): ABCA9, ABCG2, ABCA8, ABCB1, ABCB5, ABCA5, ABCA6, ABCA10, ABCD2
